Paper: PMC6491424
Gene lists read by software from the paper's tables and supplementary files (Rummagene). Names were converted to human gene symbols, whatever the organism studied; row order is not kept.

Column: 41598_2019_Article_43248.nxml--PCN_LPS_vs_Control
Caption: shown in Table 2. After three days of PCN treatment alone, a total of 56**3**  Altered transcription factors predicted to have putative binding sites on the Cyp3a11 promoter using TRANSFAC analysisNFKBPEA3STAT1STAT5BAP2CETS1P54CREBPAX4COUPHSFMYCMAXPTF1BETA
Genes (11): ADH7 CD14 CPNE8 CRYBB3 CXCL1 CXCL9 LCN2 S100A8 S100A9 SAA2 STEAP4

Column: 41598_2019_Article_43248.nxml--PCN_LPS_vs_PCN_Sal
Genes (12): ELSPBP1 ESRRA FOXF2 FOXO4 HNF1A LEF1 MAZ MYC MYOD1 REPIN1 SP1 VSX2

Column: 41598_2019_Article_43248.nxml--PCN_LPS_vs_CO_LPS
Genes (10): ADH7 CD14 CES4A CRYBB3 CXCL1 CXCL9 LCN2 S100A8 S100A9 SAA2

Column: 41598_2019_Article_43248.nxml--Unnamed_5
Genes (11): ELSPBP1 ESRRA FOXF2 FOXO4 LEF1 MAZ MYC MYOD1 REPIN1 SP1 VSX2

Column: 41598_2019_Article_43248.nxml--Unnamed_6
Genes (11): CCL5 CD14 CRYBB3 CXCL1 CXCL9 CYP17A1 GBP2 LCN2 S100A8 S100A9 SAA2

Column: 41598_2019_Article_43248.nxml--Unnamed_7
Genes (12): ELSPBP1 ESRRA FOXF2 FOXO4 LEF1 MAZ MEIS1 MYC MYOD1 REPIN1 SP1 VSX2

Column: 41598_2019_Article_43248.nxml--Unnamed_9
Genes (11): E4F1 ELK1 ELSPBP1 FOXF2 FOXO4 LEF1 MAZ MEIS1 MYOD1 REPIN1 SP1

Column: 41598_2019_Article_43248.nxml--LPS_vs_Control
Genes (10): ELK1 ELSPBP1 FOXF2 FOXO4 LEF1 MAZ MYC PAX4 REPIN1 SP1

Column: 41598_2019_Article_43248.nxml--PCN_LPS
Genes (6): ETV4 GTF3A IL6 PAX4 STAT1 STAT5B
